Paper: PMC10970868
Source: Rummagene, which extracts columns of genes from supplementary tables. Genes are given as human symbols even where the study used another organism, and not in the table's order.

Column: IJNS-10-00017.nxml-Table_3-Enzyme
Genes (6): PAH, GSTZ1, FAH, HGD, HPD, TAT
